Paper: PMC6590374
Source: Rummagene, which extracts columns of genes from supplementary tables. Genes are given as human symbols even where the study used another organism, and not in the table's order.

Column: AOS-97-e580.nxml--Cytokines
Caption: Significantly higher levels were reported for **2**  Cytokine levels (pg/ml; mean) in the aqueous humour (AH) of eyes with retinal detachment (RD) versus macular holes (MH) revealed a significant upregulation of 23 out of 43 cytokinesMeanCCL21CXCL13CCL27CXCL5CCL11CCL24CCL26CX3CL1CXCL6GM‐CSFCXCL1CXCL2CCL1IFN‐γIL‐1βIL‐2IL‐4IL‐6IL‐8/CXCL8IL‐10IL‐16CXCL10CXCL11CCL2CCL8CCL7CCL13CCL22MIFMIG/CXCL9CCL3CCL15CCL20CCL19CCL23CXCL16CXCL12CCL17CCL25TNF‐αTGF‐β1TGF‐β2TGF‐β3
Genes (29): CCL1 CCL11 CCL13 CCL15 CCL17 CCL19 CCL2 CCL20 CCL21 CCL22 CCL23 CCL24 CCL25 CCL26 CCL27 CCL3 CCL7 CCL8 CX3CL1 CXCL1 CXCL10 CXCL11 CXCL12 CXCL13 CXCL16 CXCL2 CXCL5 CXCL6 MIF
